Paper: PMC9456504
Gene lists read by software from the paper's tables and supplementary files (Rummagene). Names were converted to human gene symbols, whatever the organism studied; row order is not kept.

Column: ijms-23-10104.nxml--Encoded_Gene
Caption: or targets in clinical applications. The activities of AMPs are summarized and tabulated in **Table 3**  Activities of AMPs in gynecological cancersHBD3S100A7LL-37SLPIHE4elafinHBD-2SP-DHD5HNP2
Genes (11): CAMP, DEFA1, DEFA5, LTF, LYZ, PI3, S100A7, S100A8, SFTPD, SLPI, WFDC2

Column: ijms-23-10104.nxml--AMPs
Caption: or targets in clinical applications. The activities of AMPs are summarized and tabulated in **Table 3**  Activities of AMPs in gynecological cancersHBD3S100A7LL-37SLPIHE4elafinHBD-2SP-DHD5HNP2
Genes (7): DEFB4A, HDAC5, PI3, S100A7, SFTPD, SLPI, WFDC2
